Source: Rummagene, which extracts columns of genes from supplementary tables. Genes are given as human symbols even where the study used another organism, and not in the table's order.

Genes (80): MUC22, AK5, IRF4, EFCAB5, FOXP4, ZKSCAN4, BAZ1A, ADAMTS7, CHRNB4, TP53BP1, CHRNA2, CASP8, TP63, CHRNA4, MPZL2, HLA-A, ZNF623, CCHCR1, DCBLD1, SHC4, C6orf47, TRIM31, ATL2, DDR1, ACTR2, CABLES1, NR4A3, COQ8B, DAB2IP, MICB, TEKT5, GALK2, ADGRV1, SEMA6D, MORF4L1, NPAS3, ZKSCAN3, AQP3, XCL2, TRIM15, OTOP3, ADAR, MTAP, DNAJC5, NRG1, H3C4, VSTM1, HLA-C, MYNN, DCTN4, SLF2, GATA3, SLC44A4, MAP3K20, CYP2A6, CHRNA3, RAD52, XRCC4, REXO4, MORN5, HYKK, RTEL1, MPZL3, BRCA2, CHEK2, WNK1, ACVR1B, AFTPH, CWF19L1, SLC43A1, TERT, CDKN2A, CLPTM1L, VTI1A, DBH, CHRNA5, EPHX2, IL33, ROS1, NUMBL
Column: mmc2.xlsx-ST5-Unnamed_5

Paper: PMC11282926
